Source: Rummagene, which extracts columns of genes from supplementary tables. Genes are given as human symbols even where the study used another organism, and not in the table's order.

Genes (5): CCL11, EGFR, IL17A, IL1A, IL22
Column: biomolecules-11-00431.nxml--Regulators
Caption: cancer cell migration and invasion was identified and listed (top three diseases and functions, **Table 2**)  Top 10 diseases and functions ranked by the consistency scoreIL1AIL17API3K (complex)EGFRcyclic AMPCigarette smokeCCL11Alpha cateninIL22

Paper: PMC7999177
